Source: Rummagene, which extracts columns of genes from supplementary tables. Genes are given as human symbols even where the study used another organism, and not in the table's order.

Genes (1684): A4GNT, AADAT, AARS1, AARS2, AATF, ABCA2, ABCF1, ABI3, ABO, ABRAXAS2, ACADS, ACAN, ACBD3, ACBD7, ACER2, ACLY, ACOT7, ACP5, ACP7, ACSM2A, ACTL7A, ACTMAP, ACTR1B, ACTRT2, ACVR1B, ADAD2, ADAM30, ADAMTS14, ADAMTS6, ADAP1, ADAR, ADCY9, ADGRB1, ADGRB3, ADIPOR1, ADRA1B, ADRB1, AFG3L2, AFTPH, AGBL4, AGTRAP, AHDC1, AIFM2, AK8, AKAP10, AKAP11, AKAP12, AKNA, AKR1B1, AKT3, ALDH3A1, ALDH4A1, ALPG, ALPK3, ALS2, ALX4, AMIGO3, AMOTL2, ANAPC11, ANGPTL3, ANKRD11, ANKRD29, ANPEP, AOC2, AP1M2, AP2M1, AP3B1, AP3B2, AP3D1, APC2, APCDD1, APLNR, APOA5, APOBEC2, APOBEC3C, APOD, AQP3, AQP8, AR, ARAP2, ARF5, ARF6, ARGLU1, ARHGAP17, ARHGAP22, ARHGAP32, ARHGDIA, ARHGEF18, ARL11, ARL4C, ARL4D, ARMC10, ARMC7, ARMH3, ARPC4, ARPC5L, ARRB1, ARRDC5, ARSG, ARSI, ARVCF, ASB16, ASCC2, ASF1A, ASH2L, ASL, ASPHD2, ATG4D, ATG5, ATN1, ATP1A4, ATP2B2, ATP4A, ATP5MJ, ATP6V1C2, ATP6V1G1, ATP7A, ATXN1, AURKA, B3GALT5, B3GALT6, B3GAT3, B3GLCT, B3GNT3, B3GNT4, B3GNT8, B4GALNT3, B4GALT5, BAALC, BAG2, BAHD1, BAIAP2, BANF1, BBS4, BCAP31, BCAS4, BCAT2, BCDIN3D, BCL7A, BEST1, BEST2, BEST4, BEX4, BGN, BICD2, BICDL2, BICRA, BIK, BIRC7, BLOC1S3, BLVRB, BLZF1, BMF, BMP1, BMPR1A, BOLA3, BOP1, BRD8, BRMS1L, BRPF3, BSN, BST1, BTBD8, BTG1, BTN1A1, BTNL3, C11orf87, C14orf180, C15orf62, C16orf78, C17orf75, C17orf78, C1QL3, C1QL4, C2orf42, C3orf18, C5orf24, C6, C6orf47, C9orf57, CA8, CABLES2, CACHD1, CACNA1H, CACNB1, CACNB2, CACNG1, CADM3, CALML5, CAMKK1, CAMLG, CAPN15, CAPNS1, CARHSP1, CARM1, CASKIN2, CATIP, CAVIN4, CBFA2T3, CBL, CBX5, CBY2, CC2D1A, CCAR2, CCDC102A, CCDC106, CCDC124, CCDC137, CCDC167, CCDC178, CCDC185, CCDC28A, CCDC42, CCDC81, CCL13, CCL18, CCM2L, CCN5, CCND3, CCNE1, CCNQ, CCNY, CCR10, CCSAP, CD109, CD180, CD1A, CD1D, CD2, CD207, CD27, CD274, CD300LF, CD40, CD5L, CD72, CD79A, CD83, CDAN1, CDC25A, CDC37, CDC42EP1, CDC42EP2, CDC42EP4, CDC50A, CDC5L, CDC6, CDC7, CDCA8, CDH2, CDH20, CDIPT, CDK2AP2, CDK5R1, CDKN2A, CDKN2D, CDYL2, CEACAM3, CEACAM4, CEACAM6, CEACAM8, CEBPB, CELA1, CELF5, CELSR3, CEMP1, CENPB, CENPF, CEP19, CERS4, CES2, CES3, CFAP410, CFC1, CFC1B, CFD, CGNL1, CHCHD6, CHD3, CHD5, CHGA, CHMP4B, CHORDC1, CHP2, CHRM1, CHRNA9, CHRNB2, CHST14, CHST7, CIAO3, CIB2, CILP2, CIMAP1C, CIMAP1D, CIMAP2, CIMAP3, CINP, CITED4, CKAP2L, CLASRP, CLDN19, CLDN22, CLEC5A, CLMB, CLN5, CLSTN2, CLU, CNIH4, CNKSR1, CNPY4, COA4, COG4, COG8, COIL, COL17A1, COL1A1, COL9A2, COPE, COPS6, COQ5, CORO2B, COX4I2, COX6B2, COXFA4L2, CPB2, CPLX1, CPSF4, CREB3L3, CRKL, CRNN, CRP, CRTC3, CSE1L, CSN1S1, CSNK2A2, CSPG4, CST6, CTC1, CTDNEP1, CTIF, CTNS, CTSD, CTTNBP2NL, CTXN3, CUL4A, CXCL10, CXCL3, CYB561A3, CYB5A, CYB5D2, CYFIP1, CYGB, CYLC2, CYP11A1, CYP1A2, CYP27C1, CYP4F22, CYRIB, CYS1, CYSLTR2, CYYR1, DAB2, DAGLA, DAND5, DBP, DCAF15, DCAKD, DCC, DCDC2B, DCTN1, DCTPP1, DCUN1D3, DDA1, DDB2, DDIT4L, DEDD2, DEF6, DEFB132, DEGS2, DELE1, DENND2A, DESI1, DET1, DFFB, DGCR6L, DGCR8, DGKD, DGKZ, DHH, DHODH, DIPK1B, DISP2, DKK1, DLGAP3, DLL1, DMXL2, DNAAF8, DNAH10, DNAJB2, DNAJC30, DNAJC5G, DNAJC7, DNAJC8, DNALI1, DND1, DOCK3, DOHH, DOK2, DOK4, DOK6, DPP9, DRAM2, DSCAM, DSCC1, DSG2, DSP, DTD1, DTX3L, DTYMK, DUS1L, DUS2, DUSP10, DUSP14, DUSP21, DUSP4, DVL1, DVL3, DYM, DYNAP, DYNLL2, DYNLRB2, DYRK1B, E2F4, EAPP, EBI3, ECSIT, EFEMP1, EFHC1, EFS, EGFL7, EGLN2, EHD3, EHD4, EIF3D, EIF3J, EIF4EBP1, EIF4EBP2, EIF4EBP3, EIF5B, ELAC1, ELF4, ELFN2, ELK4, ELMO2, ELOF1, EMC7, EMILIN2, EMP2, EN1, ENG, ENKD1, EPB41L1, EPB41L5, EPN3, EPOR, ERBB4, ERG28, ERICH4, ERLIN1, ERP44, ESCO1, EVI5L, EVPL, EXO5, EXOC3, EXOC3L2, EXOC3L4, EYA2, EZH1, F2RL3, F3, F8A1, FA2H, FADS6, FAM110D, FAM131C, FAM135B, FAM163A, FAM171A1, FAM171B, FAM187A, FAM20A, FAM222A, FAM43A, FAM43B, FAM50B, FAM89A, FAM9C, FANCB, FANCF, FASTKD5, FBN1, FBXL12, FBXL14, FBXL20, FBXO30, FBXO31, FBXO41, FBXO48, FBXO7, FCGR3A, FCHSD1, FEM1A, FEN1, FEV, FFAR3, FGF18, FGF23, FGF9, FGL1, FHOD1, FIBIN, FIZ1, FLCN, FLNC, FLRT2, FNDC1, FNDC4, FNDC9, FNTB, FOSB, FOXA3, FOXE3, FOXH1, FOXN1, FOXO1, FOXO4, FSD1, FUT3, FUT7, FXR2, FZD1, FZR1, GAA, GABARAP, GABRA3, GABRD, GALNT18, GAP43, GARIN3, GARRE1, GATA5, GCC1, GCDH, GCM1, GCNT4, GDAP1L1, GDF2, GDF9, GFI1B, GFOD2, GFRAL, GGT1, GGT5, GH1, GHITM, GIGYF1, GINS2, GIPC3, GIT1, GJA3, GJB1, GJB3, GJB5, GJB6, GJC2, GLCE, GLE1, GLRX3, GLYAT, GMCL1, GMEB2, GMPR, GNB1, GNG12, GNG13, GNG3, GNG4, GOLGA4, GOLPH3, GPBAR1, GPKOW, GPR153, GPR162, GPR173, GPR3, GPR39, GPR4, GPR45, GPR62, GPT2, GPX4, GRAMD2A, GRIN1, GRIN2B, GRK3, GRM3, GRM6, GRP, GRSF1, GSG1L, GSTM3, GSTT2, GSTZ1, GTF2F1, GTF3C1, GTF3C5, GTPBP4, GUCY2D, GXYLT1, GZMM, H2BC21, H6PD, HAPLN2, HAPLN3, HAPLN4, HAUS5, HBB, HCN1, HDAC5, HDGFL2, HDHD2, HDHD3, HEBP1, HERC2, HGS, HIBADH, HIC1, HINFP, HIVEP3, HLA-DOA, HLA-DRB5, HM13, HMG20A, HMOX2, HMX2, HNRNPA1L2, HOXA10, HOXA6, HOXB5, HOXB7, HOXC11, HOXD4, HPSE2, HR, HRCT1, HRH3, HS3ST1, HS3ST2, HSD17B8, HSPB6, HTRA1, ICA1, ICAM1, ICE2, ICOS, ID2, IDE, IDH2, IDI2, IDUA, IFI6, IFITM5, IFNGR1, IGF1R, IGF2BP1, IGF2BP2, IGLL1, IGSF6, IKZF4, IL10RA, IL11, IL11RA, IL12B, IL17REL, IL19, IL1A, IL1B, IL27RA, ILKAP, IMPA2, IMPG1, INHBA, INO80E, INSM1, INSYN2A, IP6K3, IQCC, IRF2BP1, IRF2BPL, IRGQ, ISLR, ITFG2, ITGAX, ITIH1, ITLN2, ITPKC, JAM2, JAML, JUN, KANK1, KANK2, KAT7, KATNB1, KCNAB3, KCNC1, KCNF1, KCNH4, KCNJ14, KCNJ6, KCNK5, KCTD10, KCTD8, KCTD9, KDELR1, KDM3B, KDM4B, KDM4D, KDM5B, KDM6B, KDSR, KHDC3L, KIAA1217, KIAA1755, KIF15, KIF9, KIFC2, KIFC3, KIR2DL3, KIR2DL4, KIR2DS4, KIRREL2, KLF15, KLHDC8B, KLHL14, KLHL2, KLHL25, KLHL28, KLHL30, KLK13, KLK9, KNDC1, KRT20, KRT72, KRT76, KRT80, KRT83, KRT85, KTI12, LAMC1, LAMP5, LCE2D, LCK, LCMT1, LCN1, LDB1, LDLRAD4, LGALS3BP, LGI4, LGR6, LHFPL1, LHFPL2, LHX4, LIN28A, LINGO4, LMAN2, LMBR1, LMO1, LMTK3, LMX1A, LNP1, LONP2, LPAR2, LPAR4, LPIN3, LRATD1, LRCH2, LRFN1, LRIG1, LRIG2, LRIT1, LRPPRC, LRRC10, LRRC25, LRRC28, LRRC3, LRRC32, LRRC46, LRRC47, LRRC4B, LRRC57, LRRC8A, LRRK1, LRRN4CL, LSM11, LTK, LY6K, LYPD5, LYPLA2, LYRM1, LZTS1, M1AP, MAG, MANBAL, MAP1LC3A, MAP2K1, MAP3K10, MAP3K11, MAP3K3, MAPK3, MAPK8IP1, MAPK8IP2, MAPK8IP3, MAPKBP1, MAPRE3, MARCHF11, MARCKSL1, MBTPS1, MCAM, MCC, MCCD1, MCM8, MDC1, MECP2, MED11, MED16, MED22, MED29, MEIS3, MESP1, METTL14, METTL27, METTL4, METTL9, MFAP2, MFSD12, MIB1, MICAL3, MLLT1, MLXIP, MMD2, MMGT1, MMP15, MMP16, MMP17, MMP25, MMP28, MMP9, MNT, MOB3C, MOCS2, MON1A, MORN3, MPC1, MRAP2, MRC2, MRGBP, MRPL17, MRPL3, MRPL4, MRPL51, MRPL58, MRPS17, MRPS18A, MRPS2, MRPS5, MRTFA, MSC, MSH2, MSN, MST1R, MTMR4, MTR, MVD, MXD4, MXRA5, MYBL1, MYBPH, MYCL, MYEF2, MYH10, MYH11, MYH9, MYL12A, MYLK2, MYO1F, MYO9B, MYOC, MYOM1, MYPOP, MYT1, N4BP3, NAB2, NACC1, NAGLU, NAGPA, NAGS, NANOS2, NAT9, NCAPG, NCCRP1, NCF2, NCKAP1L, NCLN, NCOR1, NCR1, NCSTN, NDE1, NDEL1, NDRG2, NDRG3, NDUFA8, NDUFAF3, NDUFB10, NECAB2, NEDD9, NEFH, NEFM, NEIL1, NES, NEURL1, NF1, NFIB, NFKBIE, NGF, NHLH1, NINJ1, NISCH, NKAPD1, NKD1, NKD2, NKX2-4, NKX2-8, NKX6-3, NLGN2, NLRP4, NLRP8, NMRK2, NMUR2, NNAT, NOB1, NOCT, NOD1, NOL6, NOM1, NOS2, NOTCH1, NOTCH3, NOTUM, NOX1, NPAP1, NPHS1, NPM3, NPTX2, NPTXR, NR2C2AP, NR2F6, NR5A1, NR6A1, NRN1, NRROS, NSD2, NSMCE3, NTAQ1, NTN1, NTSR1, NUDCD3, NUDT1, NUDT16L1, NUDT3, NUFIP2, NUP188, NUPR1, NUTF2, NXPH4, NYX, OAT, OCEL1, ODF4, OGDHL, OGFOD1, OGFR, OGT, OLIG3, OR2H1, OR2H2, ORC2, OSBPL11, OSTC, OSTF1, OTOR, OTUD7B, OXER1, P2RX1, P2RY11, P2RY8, PACSIN1, PADI3, PAEP, PAGR1, PAK1IP1, PAK4, PALM, PANK1, PANX1, PAPPA2, PAQR7, PARP12, PARP16, PASD1, PAXIP1, PCDH12, PCDH8, PCGF6, PCYOX1L, PDCD1, PDCD6IP, PDE10A, PDE4C, PDF, PDK4, PDRG1, PDXP, PDYN, PDZD11, PEAK1, PEAK3, PEMT, PFDN1, PGA5, PGAM1, PGGT1B, PGLS, PGLYRP3, PGPEP1, PHAF1, PHB1, PHC2, PHETA2, PHF13, PHF19, PHKA2, PHKG1, PIGH, PIN1, PINK1, PIP, PIP4K2B, PIP4P1, PITHD1, PKHD1, PLA2G2F, PLA2G3, PLA2G4D, PLAGL1, PLCB1, PLCG1, PLEC, PLEK, PLEKHA4, PLEKHH1, PLEKHH3, PLEKHJ1, PLEKHN1, PLIN1, PLIN4, PLK1, PLPPR1, PLPPR4, PLXNA1, PMVK, PNPLA2, PNPLA3, PNPLA6, POLE4, POLG, POLL, POLN, POLR2C, POLR2E, POLR3B, POLR3D, POLR3F, POU2AF1, POU2AF2, PPCDC, PPM1A, PPM1E, PPP1R12C, PPP1R26, PPP2R2B, PPP2R2D, PPP4R3A, PRADC1, PRAMEF12, PRAMEF18, PRAMEF19, PRDM12, PRDM13, PRDX6, PRF1, PRG2, PRICKLE2, PRKAG3, PRKAR1B, PRKCB, PRKCSH, PRKD2, PRKD3, PRND, PROP1, PRPF39, PRPF8, PRR15L, PRRG1, PRRG2, PRSS21, PRSS33, PRSS35, PRSS54, PRSS8, PRTG, PSD, PSME3IP1, PSMG3, PTBP1, PTER, PTGER1, PTGES2, PTGIR, PTGIS, PTPA, PTPN4, PTPN9, PTPRB, PTPRU, PWWP2B, PYCR3, PYDC1, PYGB, QPCTL, QSOX2, QTMAN, R3HDM4, RAB11B, RAB21, RAB27B, RAB3D, RAB3IL1, RAB40AL, RABIF, RAC2, RALY, RAMAC, RAN, RANGAP1, RASL10A, RASL10B, RASL12, RBBP8, RBBP8NL, RBM15, RBM47, RBM5, RBPMS2, RCOR1, REM1, REN, RFLNA, RFX1, RFXAP, RGS16, RGS20, RHBDD3, RHBDF1, RHBDF2, RHD, RHOD, RHOT1, RHOU, RHPN1, RILP, RILPL2, RINT1, RLF, RMND5B, RNF113B, RNF121, RNF123, RNF125, RNF168, RNF180, RNF26, ROGDI, RPA4, RPAP1, RPGRIP1L, RPL14, RPP25, RPS6KA2, RPS6KA6, RPUSD1, RREB1, RTL4, RTN2, RTN4RL1, RTP2, RTTN, RXFP3, S100A16, S100A2, S1PR2, S1PR4, SAA4, SACK1C, SACK1F, SACK1G, SACK1H, SALL4, SAMD10, SAMD4B, SAMD9, SAP130, SBK1, SBSPON, SCAF4, SCAMP2, SCGN, SCLY, SCML1, SCN3A, SCN4A, SCO1, SCOC, SCTR, SDHAF1, SDHAF4, SDR42E1, SEC14L5, SECTM1, SELL, SEMA5B, SEMA6A, SEPTIN1, SEPTIN14, SEPTIN9, SERPINB5, SERTAD1, SERTAD2, SERTAD3, SERTAD4, SESN2, SETX, SF3B3, SF3B5, SFN, SFT2D3, SH2D1B, SHISAL1, SHMT2, SHROOM3, SIAH1, SIDT2, SIGLEC1, SIM1, SIPA1L3, SIT1, SKP1, SLA2, SLC12A4, SLC12A6, SLC13A5, SLC15A4, SLC16A2, SLC17A9, SLC18A3, SLC1A1, SLC22A16, SLC22A17, SLC24A2, SLC24A3, SLC25A29, SLC25A47, SLC25A5, SLC26A6, SLC26A9, SLC2A10, SLC30A9, SLC32A1, SLC35A4, SLC35E1, SLC35E2B, SLC35G5, SLC35H1, SLC38A2, SLC3A1, SLC41A1, SLC41A3, SLC4A9, SLC52A3, SLC5A8, SLC6A17, SLC6A5, SLC8A1, SLC9A4, SLC9A8, SLIT1, SLITRK4, SLITRK6, SLPI, SLX9, SMAD4, SMG5, SMG6, SMPD1, SMPD3, SMTNL1, SNAI1, SNAP25, SNAPC2, SNAPIN, SNRNP25, SNRNP35, SNRPD2, SNTA1, SNU13, SNX18, SNX29, SNX3, SNX33, SOCS3, SOCS4, SOCS6, SOCS7, SON, SORD, SOS1, SOWAHA, SOX17, SOX8, SP5, SPACA4, SPARC, SPAST, SPATA31E1, SPATC1L, SPDEF, SPG21, SPIRE2, SPNS3, SPRING1, SPRR1A, SPRR2B, SPSB3, SPSB4, SPTA1, SRARP, SRFBP1, SRGAP1, SRSF1, SRSF6, SS18, SSNA1, ST14, ST3GAL2, ST6GALNAC2, ST8SIA5, STAC, STARD3, STARD4, STAT5B, STK25, STK4, STK40, STMN4, STOM, STOML3, STRN, STUM, STX12, STX1A, STX1B, STX2, STYK1, SUDS3, SUGP2, SULT1A3, SULT1A4, SUMO2, SUMO4, SUPT6H, SUPT7L, SURF6, SUSD3, SUSD5, SUSD6, SV2A, SYNDIG1, SYNGR2, SYNM, SYS1, SYT2, TAF11, TAF15, TAF5, TAFA3, TAMALIN, TASL, TBC1D13, TBC1D16, TBC1D21, TBCD, TBKBP1, TBX22, TBXT, TCAP, TCF15, TCF25, TCF7L1, TCFL5, TCHH, TCL1B, TCN2, TCTA, TDP2, TECR, TEDC2, TEDDM1, TEPSIN, TEX2, TEX44, TFAP2E, TFF1, TGM6, THBD, THRSP, THSD7A, TICAM1, TICRR, TIGAR, TIGD2, TIMM13, TIMM22, TIMM44, TJP1, TKTL2, TLL2, TLN2, TLNRD1, TM4SF19, TMC6, TMCO6, TMED1, TMED3, TMED5, TMEM100, TMEM138, TMEM140, TMEM141, TMEM145, TMEM163, TMEM167A, TMEM183A, TMEM186, TMEM204, TMEM208, TMEM225, TMEM255A, TMEM259, TMEM266, TMEM51, TMEM59L, TMEM65, TMEM86B, TNF, TNFRSF11A, TNFRSF13B, TNFRSF8, TNFSF14, TNK1, TNPO3, TOMM20, TOMM34, TOP1, TOR3A, TOR4A, TOX, TPGS2, TPM1, TPPP, TPRX1, TPST2, TRADD, TRAIP, TRAPPC1, TRAPPC3, TRAPPC6A, TRAPPC8, TRH, TRIM15, TRIM32, TRNAU1AP, TRPM4, TRUB2, TSEN54, TSPAN10, TSPAN14, TSPAN3, TSPAN6, TSPO, TSPYL6, TSR3, TSSK1B, TTBK2, TTC1, TTC14, TTF2, TTPAL, TTR, TUBA4A, TUBB1, TUBB6, TUBG1, TUBG2, TULP1, TUSC1, TWSG1, TXNL4B, TYRO3, TYSND1, TYW5, UBA1, UBALD2, UBASH3B, UBE2E1, UBE2M, UBL3, UBOX5, UBP1, UBQLN4, UBQLNL, UBR1, UCMA, UCN2, UGT2B17, ULBP1, ULK3, UNC5A, UNC5CL, UPF2, UPF3A, UPF3B, USP47, USP5, VAC14, VAMP5, VASN, VASP, VAT1, VAT1L, VAV1, VAX2, VCL, VCP, VEZF1, VGLL1, VHL, VIPAS39, VPS33B, VPS37B, VPS39, VPS4A, VSIG10, VSIR, VSTM2L, VSTM4, VSX2, VTA1, VWA5A, VWC2L, VWF, WARS2, WASF3, WBP1, WDR4, WDR44, WDR48, WDR83OS, WDR88, WDR91, WDR93, WFDC10A, WFDC12, WIPF2, WNK3, WNT11, WNT8B, WWC2, XCR1, XDH, XKR7, XKR8, XPA, XPR1, XYLT1, YIPF2, YTHDC1, YWHAG, YWHAQ, ZBED3, ZBTB45, ZBTB46, ZBTB5, ZBTB7C, ZBTB9, ZC2HC1A, ZC3H12B, ZC3H18, ZC3H7A, ZC3HAV1L, ZCCHC12, ZDHHC15, ZDHHC19, ZDHHC21, ZDHHC7, ZDHHC9, ZEB2, ZFP36, ZFR, ZHX2, ZKSCAN3, ZMYND19, ZNF140, ZNF157, ZNF177, ZNF182, ZNF184, ZNF19, ZNF202, ZNF205, ZNF266, ZNF275, ZNF319, ZNF329, ZNF335, ZNF341, ZNF350, ZNF468, ZNF502, ZNF521, ZNF524, ZNF536, ZNF543, ZNF572, ZNF580, ZNF593, ZNF598, ZNF609, ZNF611, ZNF627, ZNF665, ZNF668, ZNF671, ZNF689, ZNF710, ZNF746, ZNF764, ZNF771, ZNF784, ZNF786, ZNF830, ZRANB2, ZSCAN21, ZYX
Column: pone.0131336.s008.xls-Sheet1-Unnamed_1
Caption: targeted by these miRNAs were predicted by using MicroCosm, TargetSpy and miRanda softwares [26–29] (**S1 File**)  The putative target genes of deregulated miRNAs between cancerous and adjacent normal penile tissues.(XLS)  Click here for additional data file

Paper: PMC4497725
